Gene lists read by software from the paper's tables and supplementary files (Rummagene). Names were converted to human gene symbols, whatever the organism studied; row order is not kept.

Genes (10): XCL1 GZMB FASLG EOMES IFNG TNF CCL5 CXCR3 PRF1 NKG7
Column: 41590_2026_2685_MOESM6_ESM.xlsx-Human_Gene_Sets-Effector_function

Genes (182): SSPN CD86 IRF4 NFKB1 GZMA CD38 KLRK1 IL18BP IRF2 NUP93 SPPL2A LATS2 RNF213 PSME1 TXNIP MTHFD2 CD40 IFIT3 TNFAIP6 IL7 ICAM1 PTPN1 OGFR ARL4A TRIM14 PTGS2 B2M CD274 IFIT2 SELP TNFSF10 TRIM26 SRI LAP3 FGL2 ZBP1 PTPN6 PTPN2 IFIT1B IFI44L PSMB10 MX1 RBCK1 SP110 LGALS3BP CXCL11 VAMP5 CFB PLA2G4A CASP7 CCL13 TMT1B GCH1 SAMD9L PARP12 SAMHD1 BPGM VCAM1 LYSMD2 IRF7 IL15 RAPGEF6 ST3GAL5 IL2RB PNPT1 ISG15 FAS TOR1B BATF2 RSAD2 HIF1A UPP1 ADAR RIPK2 EIF2AK2 IFI27 LCP2 ARID5B NFKBIA PLSCR1 IFI44 OAS3 NCOA3 CXCL10 VAMP8 OAS2 SERPING1 PSMB9 MVP STAT2 HERC6 NLRC5 CMPK2 TRIM25 NAMPT CASP1 PSMB8 SLC25A28 IFITM2 GPR18 ZNFX1 CD74 ISG20 CASP8 TNFAIP2 PSME2 EIF4E3 IFNAR2 IL10RA XCL1 TAP1 STAT4 PSMB2 CCL7 CSF2RB GBP6 CMTR1 TNFAIP3 ISOC1 BST2 PML IL6 P2RY14 IRF1 TRIM21 CMKLR1 CASP4 MYD88 JAK2 SOCS1 IL15RA PELI1 IFI35 TAPBP RNF31 BANK1 HELZ2 PARP14 ITGB7 PIM1 DDX60 IRF8 CD69 IDO1 APOL6 FPR1 STAT1 UBE2L6 SOCS3 PFKP IFITM3 SOD2 LY6E SLAMF7 PSMA2 BTG1 DHX58 IFI30 NMI CFH PNP RIGI RTP4 RIPK1 CCL5 EPSTI1 IFIH1 NOD1 ST8SIA4 CDKN1A TRAFD1 XAF1 STAT3 CASP3 PSMA3 TDRD7 CIITA IRF5 USP18 CXCL9 AUTS2 IRF9
Column: 41590_2026_2685_MOESM6_ESM.xlsx-Human_Gene_Sets-IFNG_response

Genes (73): CROT BDH2 ECI1 ACAT1 SESN2 CPT1A PPARD IVD ADIPOQ ACADS ETFA ACAT2 ACOX2 MTOR ECHDC2 ABCD3 ETFB ABCD1 PEX2 SLC27A2 ACSBG2 ACADL DECR1 ETFBKMT HADHA SLC25A17 ECHDC1 ECI2 PEX7 AUH SCP2 ALDH1L2 ACSL5 ACAA2 CRAT PLIN5 HSD17B10 ABCD4 IRS2 AKT1 HADHB ABCD2 ACADM DBI ACOX1 ACACB HSD17B4 GCDH ABCB11 ACAA1 AKT2 TWIST1 CPT2 ACADVL HADH OBP2B ECHS1 LONP2 TUBA8 ACAD11 ACOX3 ACOXL LEP MLYCD CNR1 FABP1 IRS1 MFSD2A EHHADH TYSND1 ACAD10 PEX5 ETFDH
Column: 41590_2026_2685_MOESM6_ESM.xlsx-Human_Gene_Sets-Fatty_acid_oxidation

Genes (69): DBI CPT1A CYP4A22 CYP7A1 ACOX3 AQP7 PPARD CPT1C HMGCS2 ME1 FABP2 CYP8B1 PPARG RXRB GK2 PLIN1 APOC3 ACSL1 ACSL5 RXRA CYP27A1 PLTP OLR1 CPT2 PPARA SCD ACSL3 APOA2 SLC27A1 GK FABP1 CYP4A11 ACSL6 MMP1 APOA1 UBC SCD5 PCK1 ACOX1 SLC27A6 FABP6 ACOX2 NR1H3 SLC27A2 ACADL SLC27A5 FADS2 SCP2 ANGPTL4 CD36 ACADM ILK APOA5 LPL ADIPOQ SORBS1 FABP7 ACSL4 FABP5 RXRG EHHADH SLC27A4 FABP4 FABP3 CPT1B PCK2 PDPK1 UCP1 ACAA1
Column: 41590_2026_2685_MOESM6_ESM.xlsx-Human_Gene_Sets-Human_PPAR_targets

Genes (15): IFIT2 CTSB CTSV CCL13 HLA-A ISG15 SPP1 HLA-DMB CCL7 IFI16 RSAD2 IFIT1 IFIT3 IFIT1B IRF7
Column: 41590_2026_2685_MOESM6_ESM.xlsx-Human_Gene_Sets-Immune_response

Genes (200): CD69 APLNR ITGB3 TNFSF15 TNFSF10 ICAM1 EMP3 GNA15 CX3CL1 SGMS2 MET MARCO CCL24 IRF1 IRAK2 TLR2 CSF1 PTGER4 HBEGF TPBG SRI TACR3 TACR1 CXCL6 TAPBP ATP2B1 SPHK1 EBI3 SELENOS ICAM4 IL1B NFKBIA P2RY2 NDP C5AR1 ADGRE1 RIPK2 MXD1 LIF RTP4 BTG2 SLC1A2 IL7R CD40 LPAR1 CDKN1A IRF7 SLAMF1 TIMP1 SCN1B CXCR6 GNAI3 CSF3R NAMPT SEMA4D CHST2 KLF6 SLC4A4 NMUR1 OLR1 LDLR AHR MSR1 RAF1 OSMR HPN RNF144B NLRP3 CD55 ABI1 CCRL2 IL10 IL1A NOD2 EREG IL15 CCL7 AQP9 PTGIR TNFRSF1B KCNMB2 PSEN1 ICOSLG IL2RB CXCL8 SERPINE1 LCK CCR7 RGS1 CCL5 MEFV AXL ADM PTAFR ATP2C1 TNFSF9 CCL17 SLC28A2 CMKLR1 CD70 PDPN SLC7A2 BST2 EIF2AK2 ABCA1 LTA CXCL9 CCL2 ITGA5 CCL22 CD48 GPC3 CD14 IL12B PTPRE LY6E CALCRL BEST1 NFKB1 IFITM1 CSF3 TNFAIP6 PROK2 IL6 IL10RA P2RX4 HAS2 IL18RAP MEP1A FPR1 ACVR1B SLC11A2 IFNGR2 GPR132 MMP14 RELA TLR1 SCARF1 GP1BA GCH1 STAB1 ACVR2A HIF1A PLAUR FZD5 VIP OSM KIF1B LYN HRH1 CCL20 RHOG LCP2 BDKRB1 ITGB8 ADORA2B CD82 PVR GABBR1 P2RX7 CYBB PCDH7 LAMP3 ROS1 KCNJ2 IL18R1 ATP2A2 RGS16 TLR3 KCNA3 CXCL11 TNFRSF9 F3 IFNAR1 EDN1 MYC CLEC5A SLC31A2 DCBLD2 SLC31A1 NPFFR2 IL15RA FFAR2 IL1R1 NMI GPR183 SELE SELL SLC7A1 OPRK1 ADRM1 IL18 IL4R RASGRP1 C3AR1 CXCL10 PTGER2 PIK3R5 PDE4B INHBA
Column: 41590_2026_2685_MOESM6_ESM.xlsx-Human_Gene_Sets-Inflammatory_response

Genes (12): IFIT3 PLIN2 XCL1 TNF BTLA GZMB IFITM3 TOX2 CCL5 PDK4 IRF8 IL15
Column: 41590_2026_2685_MOESM7_ESM.xlsx-Fig_7L-group

Genes (9): CPT1A CPT2 PLIN2 FABP5 PPARD FADS2 ASCL5 ANGPTL4 CPT1B
Column: 41590_2026_2685_MOESM7_ESM.xlsx-Ex_Fig_10L-group

Paper: PMC13710178
